Paper: PMC9305704
Source: Rummagene, which extracts columns of genes from supplementary tables. Genes are given as human symbols even where the study used another organism, and not in the table's order.

Column: fvets-09-873467.nxml--Unnamed_0
Caption: **Table 2**  Differentially expressed genes (DEGs) and log2–fold change for pre–infected and naïve kids at 6 days post–infection (dpi), naïve and pre–infected comparing 0 and 4 dpiGeneFER1L6B3GNT6LOC106502720VSIG1SLC6A14CHST4SOX21GKN1GKN2
Genes (16): CCL20 CPXM2 DGAT2 FAM3B IGF1 KLRD1 MCTP1 MUC5AC P2RX1 RAB3B RPL9 SLC2A3 STMN2 TMC5 TRPC4 VILL

Column: fvets-09-873467.nxml--Unnamed_2
Genes (12): CDA CXCL8 DIO2 IFIT1 IL1B ITGA2 MMP1 MMP3 OLFM4 PARVB PLAUR TNFRSF12A

Column: fvets-09-873467.nxml--Unnamed_4
Genes (8): B3GNT6 CHST4 FER1L6 GKN1 GKN2 SLC6A14 SOX21 VSIG1
